Paper: PMC11850789
Gene lists read by software from the paper's tables and supplementary files (Rummagene). Names were converted to human gene symbols, whatever the organism studied; row order is not kept.

Column: 41467_2025_57005_MOESM1_ESM.pdf-2-Unnamed_0; 41467_2025_57005_MOESM4_ESM.xlsx-Figure_2d2e_-_MTase_selectivity-G9A
Genes (29): PRMT5, CARM1, NSD2, PRMT9, KMT2A, DOT1L, NSD3, BCDIN3D, PRDM9, SUV39H2, KMT5C, PRMT1, KMT5A, SMYD2, SETDB1, SUV39H1, PRMT6, PRMT3, ASH1L, KMT5B, SETD2, NSD1, SETD7, DNMT1, PRMT8, EHMT2, PRMT7, SMYD3, KMT2C
